Paper: PMC13533560
Gene lists read by software from the paper's tables and supplementary files (Rummagene). Names were converted to human gene symbols, whatever the organism studied; row order is not kept.

Column: v1.xml-Table_1-Nearest_gene
Genes (10): MYH6, TPX2, CACNB2, CCDC141, PAX2, CFDP1, KIAA2013, ACHE, COL4A2, PLCE1
